Paper: PMC6046383
Gene lists read by software from the paper's tables and supplementary files (Rummagene). Names were converted to human gene symbols, whatever the organism studied; row order is not kept.

Column: fimmu-09-01554.nxml--Gene
Caption: Consequently, **1**  Comparison of neutrophil extracellular trap-associated proteins identifiedH111816132ELANE94320ENO1TKTLTFAZULYZDEFA1 or DEFA3S100A8S100A9S100A12CAMPRNASE3ACTBMYH9ACTN1ACTN4LCP1KRT10MPOCATSERPINB1SERPINA1C342
Genes (22): ACTN1 S100A8 KRT10 LCP1 ELANE SERPINB1 TKT LTF C3 ACTB RNASE3 SERPINA1 S100A9 MPO MYH9 ENO1 CAMP S100A12 LYZ ACTN4 AZU1 CAT
